Paper: PMC12072283
Source: Rummagene, which extracts columns of genes from supplementary tables. Genes are given as human symbols even where the study used another organism, and not in the table's order.

Column: ijms-26-04285.nxml-Table_2-Gene_Symbol
Genes (17): APOE, CFTR, CNTNAP2, COMT, DISC1, DRD2, DTNBP1, ERBB4, FMR1, HTR2A, NRG1, NRGN, NRXN1, PARK7, TCF4, VIPR2, ZNF804A
